Gene lists read by software from the paper's tables and supplementary files (Rummagene). Names were converted to human gene symbols, whatever the organism studied; row order is not kept.

Genes (19): ADCYAP1R1 CGNL1 CHST3 CYGB DNAH9 ESR1 HHIP HIC1 HOXD11 IGF1 INMT LSP1 MTMR10 NFIC PLCE1 RARA SNTN SPRYD3 ZBTB7A
Column: IJE2022-5006123.nxml--Gene_name
Caption: and 1102 UCEC prognosis-related genes in Figure 6. As shown in Figure 4 and **Table 4**  The relationship between miR-149-3p target gene expression level and prognosisPLCE1DNAH9ADCYAP1R1RARAIGF1CYGBCHST3HIC1INMTCGNL1NFICESR1HHIPHOXD11ZBTB7ASPRYD3MTMR10LSP1SNTN

Paper: PMC9200575
